Paper: PMC4982368
Source: Rummagene, which extracts columns of genes from supplementary tables. Genes are given as human symbols even where the study used another organism, and not in the table's order.

Column: v1.xml-Table_1-Marker_type
Genes (41): ADGRE1 ARG1 CCL24 CCR2 CCR5 CCR6 CCR7 CCR8 CD14 CD163 CD19 CD22 CD3D CD3E CD3G CD68 CD8A CD8B CHI3L2 CHIA CSF1R CX3CR1 CXCL13 IDO1 IL10 IL12B IL4R IRF4 ITGA4 ITGAL ITGAX KLF4 MS4A1 NCAM1 NOS2 PTGS2 RETNLB SELL SELPLG SOCS2 SOCS3

Column: v1.xml-Table_2-Marker_type
Genes (17): IL1A IL1B MMP11 MMP12 MMP13 MMP14 MMP15 MMP2 MMP3 MMP7 MMP8 MMP9 PDCD1LG2 PDGFA PDGFB TIMP1 TNF
